Paper: PMC3673462
Source: Rummagene, which extracts columns of genes from supplementary tables. Genes are given as human symbols even where the study used another organism, and not in the table's order.

Column: awt110.nxml--Gene_symbol
Caption: multiple sclerosis-specific genes concerning tissue injury and regeneration are listed in Tables 4 and **5**  Microarray analysis: most important genes regarding the regeneration of neuronal processesGPM6APHF10CACNB2TNNNEO1ANKS3CARTPTLRFN2MYLK2SLIT1SORL1TRIM2STMN3ISLR2CAMK2BACTL6BSEMA6B
Genes (17): PHF10 CARTPT STMN3 TNN NEO1 SEMA6B GPM6A ANKS3 CAMK2B ISLR2 MYLK2 CACNB2 ACTL6B SLIT1 SORL1 TRIM2 LRFN2
